Paper: PMC11180325
Source: Rummagene, which extracts columns of genes from supplementary tables. Genes are given as human symbols even where the study used another organism, and not in the table's order.

Column: mmc5.xlsx-string_interactions-Table_S5_Protein-protein_interaction_network_of_EDIL3_identified_by_STRING
Genes (46): ALG8, ANO6, ANTXR2, ARHGEF39, BCO2, CHN2, CLCA4, CNTN5, COL11A1, COL4A1, COL5A1, EGF, F2RL2, FAM110C, GPS1, GRAP2, HAPLN1, HAPLN3, HOXD3, IL17A, ITGAV, ITGB2, ITGB3, ITGB5, KPTN, MDK, MEF2C, OSBPL11, PAPPA, PIGY, PRDM5, PTK2, RASA1, RASGRF2, RBPJ, SERPINB3, SSBP2, TBKBP1, TMCC3, TMEM47, TMTC2, TMTC4, UGT8, VTN, ZFYVE16, ZNF469

Column: mmc7.xlsx-Table_S5-Table_S7_Protein-protein_interaction_network_of_EDIL3_identified_by_BioGrid
Genes (26): ADGRL1, ATP6V0A2, CCDC8, CCL3, CDKL1, CSNK1G3, CYB5R3, DDX39A, DGUOK, FBXO2, GPM6A, HADHB, HAX1, INS, ITGAV, ITGB5, KIF14, MATN3, MYC, NGB, NUFIP1, PAFAH1B1, PIK3R2, SLC38A6, TF, ZNF496

Column: mmc8.xlsx-Table_S6-Table_S8_Top_100_EDIL3_expression_associated_genes_from_all_tumor_types_of_TCGA_datasets_by_GEPIA2
Genes (94): AFAP1, ANTXR1, ARHGEF10, ARSB, BGN, BNIP3L, C5orf24, CALD1, CALHM5, CAVIN1, CD99L2, CDH11, CDH13, CERCAM, CFL2, CHSY3, CLIC4, COL4A1, COL4A2, COL5A2, CRIM1, DACT3, DCHS1, DIP2C, DIXDC1, DNAJB4, DPYSL3, DUSP19, EHD2, EML1, EOGT, FAT4, FERMT2, FILIP1L, FSTL1, GNPDA2, GPC6, GUCY1B1, HCFC2, HTRA1, IKBIP, ILK, IRAG1, ITGAV, ITGB1, JAM3, JPH2, KANK2, KLHL20, LDB2, LIX1L, LSM11, MEF2A, MSRB3, NID1, NRP1, PDE1C, PDGFC, PDGFRB, PJA2, PKD2, PLSCR4, POFUT4, POGLUT2, POGLUT3, PRICKLE2, PRKG1, PRUNE2, RAPGEF5, RASGRF2, RASL12, RECK, RGL1, RUSC2, SEC23A, SEPTIN11, SMIM10, SNX7, SPARC, STX2, SYNC, SYNE1, TGFB1I1, THY1, TICAM2, TIMP2, TMEM47, TPM1, TRIM23, TRPC1, TSPAN18, TTLL7, VCAN, YWHAH
